Source: Rummagene, which extracts columns of genes from supplementary tables. Genes are given as human symbols even where the study used another organism, and not in the table's order.

Genes (15): FOS, IFNG, BCL6, JUN, IL23A, IL10, IL27, GATA3, CD4, FOXP3, CD3E, AHR, RORC, TBX21, IL17A
Column: 41418_2020_684_MOESM5_ESM.xlsx-Supp_Table_S2-Unnamed_1; 41418_2020_684_MOESM5_ESM.xlsx-Supp_Table_S5-Unnamed_1; 41418_2020_684_MOESM5_ESM.xlsx-Supp_Table_S5-Unnamed_6
Caption: Supplemental Tables

Paper: PMC8167112
